Gene lists read by software from the paper's tables and supplementary files (Rummagene). Names were converted to human gene symbols, whatever the organism studied; row order is not kept.

Genes (16): SLC44A2, AMBRA1, SLC19A2, ADAMTS13, FGG, DCHS2, PLRG1, STKLD1, F5, PROCR, CYP4V2, ATP1B1, GTF3C5, F11, FNBP4, RALGDS
Column: 12672_2024_Article_1446.nxml-Table_3-GENE

Paper: PMC11496464
